Source: Rummagene, which extracts columns of genes from supplementary tables. Genes are given as human symbols even where the study used another organism, and not in the table's order.

Genes (5): MMP9, IL10, PTGS2, EGF, CXCL1
Column: cells-09-00919.nxml--TAM

Paper: PMC7226754
